Gene lists read by software from the paper's tables and supplementary files (Rummagene). Names were converted to human gene symbols, whatever the organism studied; row order is not kept.

Genes (144): A2M, ACAN, ACY1, ADAMTS15, ADIPOQ, AFM, AGER, ANXA5, APOE, APOM, BCAN, BCL2A1, BMP1, BMPR1A, C1QBP, C5, CA6, CAST, CCL16, CCL18, CCL23, CCL25, CCN6, CD163, CD200, CD55, CD93, CDH5, CDNF, CFB, CFH, CFI, CHL1, CHRDL1, CNDP1, CNTFR, CNTN1, CNTN5, CRP, CRYZL1, CST1, CST2, CTSA, CTSZ, CXCL12, DKK3, DKKL1, EFNB2, EGFR, EHMT2, EPHB4, EPHB6, ERP29, ESAM, ESM1, F9, FABP3, FAM107B, FGFR1, FTCD, GAPDH, GDF2, GFRA1, GHR, GP1BA, GPC3, GSN, HGF, HMGN1, HNRNPA2B1, HNRNPAB, HSD17B10, IDS, IGFBP1, IGFBP2, IGFBP4, IGFBP5, IL17RB, IL18R1, IL1R1, IL1RAP, IL1RN, KLK8, KYNU, LAYN, LEP, LGALS3BP, LGALS4, LRP8, LSAMP, LTA4H, MATN2, MET, METAP2, MIA, MMP2, MMP7, NCAM1, NEGR1, NOTCH1, NOTCH3, NRXN1, NTN4, NTRK3, OMD, PCSK7, PDE2A, PKM, PLAT, POSTN, PPP3R1, PRSS1, PSMD7, RARRES2, RET, RGMB, ROR1, RTN4R, S100A4, SCGB2A1, SELE, SERPINA3, SERPINC1, SERPINE1, SERPINF1, SERPING1, SHBG, SIGLEC7, SLITRK5, SOD3, TFPI, TGFB3, TGFBI, TGFBR3, THBS2, TIMP2, TNFAIP6, TNFRSF17, TYK2, UBE2G2, UCHL1, UNC5D, WFIKKN2, WIF1
Column: jciinsight-6-144392-s290.xlsx-Supp_Table_1-Unnamed_3
Caption: Supplemental Tables 1-9

Genes (19): ADIPOQ, CFH, CNTFR, CTSA, CTSB, EIF5, FABP1, FTCD, GFRA1, GSN, HGF, HPGD, LTA4H, PKM, SCGB2A1, SERPING1, TGFBI, THBS2, WFIKKN2
Column: jciinsight-6-144392-s290.xlsx-Supp_Table_2-Unnamed_3
Caption: Supplemental Tables 1-9

Genes (44): ACY1, ADAMTS15, AFM, AGER, APOE, BCAN, C5, CAST, CCL16, CCL23, CCL25, CCN6, CD55, CDH5, CDNF, CFB, CFH, CHL1, CTSA, CTSZ, EPHB4, FAM107B, FTCD, GFRA1, GPC3, GSN, IDS, IGFBP5, IL17RB, IL18R1, KLK8, LAYN, LGALS3BP, MATN2, MMP7, NOTCH1, NTN4, PLAT, SERPINA3, SERPING1, SHBG, TNFAIP6, UCHL1, WFIKKN2
Column: jciinsight-6-144392-s290.xlsx-Supp_Table_4-Unnamed_1
Caption: Supplemental Tables 1-9

Genes (60): ABCA1, ACY1, ADAMTS15, AFM, AFP, AGER, APOE, APOH, BCAM, BCAN, C2, C3, C4BPA, CBLC, CCL14, CCL15, CCL16, CCL23, CDNF, CFB, CFHR5, CHL1, CPN1, CTSZ, DNMBP, DXO, FBN3, FTCD, GFRA1, GSN, HEATR9, IGFBP5, IL17RB, IL18R1, KLK10, LYSET, MATN2, MMP28, MMP7, MMP8, MSH5, MSR1, NOTCH4, NTN4, NUP107, PLAT, PLG, PSMB9, REXO4, SERPINA1, SERPINA3, SF3A1, SHBG, SIGLEC1, SKIC2, SLC43A1, SLC9A4, TNFAIP6, TNXB, WFIKKN2
Column: jciinsight-6-144392-s290.xlsx-Supp_Table_4-Unnamed_9
Caption: Supplemental Tables 1-9

Genes (17): ACY1, ADAMTS15, AGER, BCAN, CCL16, CDNF, CFB, CHL1, CTSZ, GFRA1, GSN, IGFBP5, NTN4, SERPINA3, SHBG, TNFAIP6, WFIKKN2
Column: jciinsight-6-144392-s290.xlsx-Supp_Table_5-Unnamed_2
Caption: Supplemental Tables 1-9

Genes (105): A2M, ADAMTS15, ADIPOQ, AFM, AGER, ANXA5, APOE, BCAN, BCL2A1, C5, CA6, CAST, CCL16, CCL18, CCL23, CCL25, CD163, CD200, CD55, CDH5, CDNF, CFB, CFH, CFI, CHL1, CNDP1, CNTFR, CNTN5, CRP, CRYZL1, CST1, CST2, CTSA, CTSZ, CXCL12, DKK3, EHMT2, EIF5, EPHB6, ERP29, ESAM, F2, F9, FABP3, FTCD, GFRA1, GHR, GP1BA, GPC3, GSN, HGF, HMGN1, HNRNPA2B1, IDS, IGFBP1, IL17RB, IL18R1, IL1R1, IL1RAP, IL1RN, KLK8, KYNU, LAYN, LGALS3BP, LGALS4, LRP8, LSAMP, MATN2, MIA, MMP7, NCAM1, NEGR1, NOTCH1, NTN4, NTRK3, PCSK7, POSTN, PPP3R1, PSMD7, RARRES2, RET, RGMB, ROR1, RTN4R, S100A4, SELE, SERPINA3, SERPINC1, SERPINF1, SERPING1, SHBG, SIGLEC7, TFPI, TGFB3, TGFBI, TGFBR3, THBS2, TNFAIP6, TNFRSF17, TYK2, UBE2G2, UCHL1, UNC5D, WFIKKN2, WIF1
Column: jciinsight-6-144392-s290.xlsx-Suppl_Table_6-Unnamed_3
Caption: Supplemental Tables 1-9

Genes (233): ABCA6, ABO, ACTN4, ADAMTS13, ADAMTS5, ADIPOQ, AFM, AGPAT1, AHSG, AIF1, ANKRD40CL, ANO1, ANXA5, APOA4, APOA5, APOC1, APOE, ARHGAP15, ASPM, ATF6B, ATP1B1, B4GALNT3, BCAN, BCHE, BCL3, BMS1, BOD1, BUD13, C2, C3orf22, C4BPA, CA6, CACFD1, CACNA1D, CANT1, CAPN12, CBLC, CCDC152, CCL16, CCL18, CCL23, CCL25, CCL4, CD55, CDH5, CDNF, CDON, CELSR2, CFB, CFH, CFHR1, CFHR4, CFHR5, CFI, CHDH, CHL1, CHPT1, CLIC1, CNDP1, CNTFR, CNTN5, COQ8B, CR1L, CR2, CRB1, CRP, CSNK1A1L, CST1, CST2, CST3, CST4, CST5, CYP21A2, CYP2A7, CYP2B6, DCBLD2, DDR1, DKK3, DLG4, DNAJB11, DOCK5, DRAM1, EIF4A2, EP300, EPHB6, ERC1, ERLIN1, ESAM, F13B, F5, FABP4, FARP1, FBN3, FBXO33, FETUB, GBGT1, GCKR, GFRA1, GMNC, GNPTAB, GTF3C5, HEATR9, HGF, HLA-B, HLA-DQA2, HLA-DRA, HLA-DRB1, HNF1A, HRG, IL17RB, IL18R1, IL18RAP, IL1R1, IL1R2, IL1RAP, IL1RN, IL33R, IL36A, IL36G, IL36R, IL38, ITPKC, KAZN, KCNT2, KIRREL3, KLK7, KLKB1, KNG1, KYNU, LAYN, LGALS3BP, LGR6, LPA, LRP1B, LRP8, LSAMP, LTA, LTBP4, LVRN, LYZL6, MED22, MGAT5, MICB, MMP20, MMP7, MPPE1, MSR1, MYBPC1, NAA25, NCAM1, NECTIN2, NEGR1, NME7, NMI, NOTCH4, NTN4, NTRK3, NUCB2, NXT1, OBP2B, OR9Q1, PAFAH1B2, PATZ1, PCSK7, PDE4D, PKDCC, PLXDC2, PRG3, PRRC2A, PSD4, PTPRJ, PTPRU, RALGDS, RARRES2, RASGEF1A, RASSF6, RBM43, RET, RFTN1, RGMB, RNF214, ROR1, RPSA2, RPUSD4, RTN4R, S100A2, SELE, SELENOK, SELENOP, SERPINA1, SERPINA3, SERPINA6, SERPINA9, SERPINF1, SERPING1, SH2B3, SHBG, SIGLEC7, SIGLEC9, SIK3, SKIC2, SLC24A4, SLC2A6, SLC43A1, SLC44A4, SLC9A2, SLC9A4, SMTNL1, SNRPA, SOX11, SRRM1, ST3GAL4, ST3GAL6, STAB2, STOM, SURF6, TAGLN, TGFBI, THBS2, TIMM44, TMEM182, TNFAIP6, TNFRSF17, TNXB, TRPC4, TRPC7, UBE2U, VEPH1, VTN, WFIKKN2, WIF1, ZDHHC5, ZNF254
Column: jciinsight-6-144392-s290.xlsx-Suppl_Table_6-Unnamed_9
Caption: Supplemental Tables 1-9

Genes (148): A2M, ACAN, ACY1, ADAMTS15, ADIPOQ, AFM, AGER, ANXA5, APOE, APOM, BCAN, BCL2A1, BMP1, BMPR1A, C1QBP, C5, CA6, CAST, CCL16, CCL18, CCL23, CCL25, CCN6, CD163, CD200, CD55, CD93, CDH5, CDNF, CFB, CFH, CFI, CHL1, CHRDL1, CNDP1, CNTFR, CNTN1, CNTN5, CRP, CRYZL1, CST1, CST2, CTSA, CTSZ, CXCL12, DKK3, DKKL1, EFNB2, EGFR, EHMT2, EIF5, EPHB4, EPHB6, ERP29, ESAM, ESM1, F2, F9, FABP1, FABP3, FAM107B, FGFR1, FTCD, GAPDH, GDF2, GFRA1, GHR, GP1BA, GPC3, GSN, HGF, HMGN1, HNRNPA2B1, HNRNPAB, HPGD, HSD17B10, IDS, IGFBP1, IGFBP2, IGFBP4, IGFBP5, IL17RB, IL18R1, IL1R1, IL1RAP, IL1RN, KLK8, KYNU, LAYN, LEP, LGALS3BP, LGALS4, LRP8, LSAMP, LTA4H, MATN2, MET, METAP2, MIA, MMP2, MMP7, NCAM1, NEGR1, NOTCH1, NOTCH3, NRXN1, NTN4, NTRK3, OMD, PCSK7, PDE2A, PKM, PLAT, POSTN, PPP3R1, PRSS1, PSMD7, RARRES2, RET, RGMB, ROR1, RTN4R, S100A4, SCGB2A1, SELE, SERPINA3, SERPINC1, SERPINE1, SERPINF1, SERPING1, SHBG, SIGLEC7, SLITRK5, SOD3, TFPI, TGFB3, TGFBI, TGFBR3, THBS2, TIMP2, TNFAIP6, TNFRSF17, TYK2, UBE2G2, UCHL1, UNC5D, WFIKKN2, WIF1
Column: jciinsight-6-144392-s290.xlsx-Suppl_Table_7-Unnamed_3
Caption: Supplemental Tables 1-9

Paper: PMC8021115
